Paper: PMC9270735 (part 4 of 4)
Gene lists read by software from the paper's tables and supplementary files (Rummagene). Names were converted to human gene symbols, whatever the organism studied; row order is not kept.

Column: 12935_2022_2647_MOESM8_ESM.xlsx-Sheet1-Unnamed_105
Genes (32): PLCB3, PDGFRB, CUL7, COX7A1, KIR2DL2, RAP1A, OR2T8, H3C12, FPR2, SRSF6, AVPR1B, CCNB2, WNT4, PIK3CB, VAV3, IL15RA, CLDN11, E2F5, SNCA, CACNA1F, RPS6KA3, CD226, GSK3B, POLR1B, SOS1, ITGAL, MT-ND3, HEXA, CBLB, TSG101, PLCB2, FGF8

Column: 12935_2022_2647_MOESM8_ESM.xlsx-Sheet1-Unnamed_106
Genes (32): PNP, OSM, CDK4, NPC1, ROCK2, SOS2, CD99, ITGAM, PIK3CD, KIR2DL3, NDUFB10, FPR1, H2BW2, PPP2CB, COX7A2, COL2A1, PIK3R1, HLA-A, FGF7, IL15, PPP2R5E, CUL1, RPS6, PLCB4, CACNA1S, FGF17, PIK3R3, SEMA3E, OR2T3, COX4I2, SMAD3, SNRPA

Column: 12935_2022_2647_MOESM8_ESM.xlsx-Sheet1-Unnamed_107
Genes (32): ERBB4, RRM2B, NDUFS8, CLDN22, FGF16, ADORA2B, MT-ND1, DPYSL2, COX6C, SLC17A5, PPP1R3D, COL3A1, RBM8A, ITGAD, RAP1B, COX7B2, CXCL13, FGF6, H2AB1, TCF7, TNFRSF10A, CBL, FBXW7, NPR1, ADCY8, TNNC2, MAD2L2, OR2W3, WEE1, NCF1, PIK3R2, PPP2CA

Column: 12935_2022_2647_MOESM8_ESM.xlsx-Sheet1-Unnamed_108
Genes (32): HSPA1L, SRSF7, OR6V1, RYR2, E2F4, HTR4, SCARB2, PPP2R5D, PPP2R1A, ADRA1D, FGF10, LTB, ATP5MG, CUL2, IRAK3, FGF5, ITGAE, LIMK2, POLR2J2, CHP1, CTNNA3, CXCL10, H3-5, CNTNAP2, CASP3, IFNG, PDE1A, IL15RA, MAPK1, NDUFC1, COL4A1, SMAD4

Column: 12935_2022_2647_MOESM8_ESM.xlsx-Sheet1-Unnamed_109
Genes (31): TNFRSF25, ADRA1B, PPP2R5C, SNRPA1, PAK4, CLDN7, NOX3, RAC1, MPZ, NDUFC2, E2F3, GRB2, H2AC20, MTOR, ATP5F1B, IFNGR2, HRAS, ATP6V0E1, TNFRSF1A, TP53, LIMK1, PARVB, IFNGR1, HTR5A, HSPA1B, HYAL1, PLCB1, OR6Q1, CUL3, RYR3, POLR2J2

Column: 12935_2022_2647_MOESM8_ESM.xlsx-Sheet1-Unnamed_110
Genes (29): RAPGEF4, TNFRSF10D, NDUFA11, TP53, ERBB3, PIK3CA, NDUFS1, MYL12B, ADCY9, UBE3B, IL15, ADRA1A, MPZL1, OR9I1, MAPK8, HPRT1, ABLIM1, GRM1, HTR6, ITGA4, TCF7L2, PPP2R5B, FGF3, HNRNPM, FGF11, CLN5, UQCRB, COL4A2, GRIN1

Column: 12935_2022_2647_MOESM8_ESM.xlsx-Sheet1-Unnamed_111
Genes (31): PPID, PCK2, SNRPB, CTSA, NDUFV2, E2F2, IFNG, ROCK2, PIK3CB, GART, CUL4A, SYK, ITGA3, OR13C2, KCNMB4, COX6A2, NDUFB10, SMAD2, SOD1, IL22RA1, FGF12, BRAF, CHP1, CYBA, FGF4, HTR7, PTPRC, ADCY6, H2AB2, HSPA2, PPP2R1B

Column: 12935_2022_2647_MOESM8_ESM.xlsx-Sheet1-Unnamed_112
Genes (31): CUL4B, NDUFB6, ORC1, CHUK, PIK3CD, TRA2B, H2AJ, ITGA2B, PCK1, RAB11FIP4, CD40LG, NDUFS8, WNT1, PHKG1, PIK3CG, COL4A4, HTR2A, KITLG, PLA2G2C, PAPSS1, TPP1, NECTIN3, MRAS, GRIN2B, OR1G1, MAPK3, CALML6, SEMA7A, IFNB1, IFNGR1, FGF13

Column: 12935_2022_2647_MOESM8_ESM.xlsx-Sheet1-Unnamed_113
Genes (30): ANAPC2, GALR3, PLA2G1B, GSK3B, SH3GL1, ARHGEF1, NDUFC1, COX6A1, NDUFS4, APC2, SNRPB2, ORC2, VAV1, PHKG2, FGF1, SNRPD3, MAPK8, OR3A3, VAV3, IFNB1, EPHA1, COX6B1, GAB1, CLTA, CD40, RAF1, MICB, ITGA8, PAPSS2, CLDN4

Column: 12935_2022_2647_MOESM8_ESM.xlsx-Sheet1-Unnamed_114
Genes (28): CYBB, PUF60, OR1Q1, ARAF, MYLK3, FANCL, NTN4, EPS15, NCAM2, FASLG, HTR1F, NDUFC2, CCNE2, SOD2, CBLB, NT5M, EXOC4, UQCRH, PRKCB, ITGA7, PDPK1, EP300, CLTB, PRKCG, IFNAR1, PTCH2, NDUFB7, RPS6KA1

Column: 12935_2022_2647_MOESM8_ESM.xlsx-Sheet1-Unnamed_115
Genes (30): PIK3R1, SHC2, ATP5F1C, ITGB3, PDE1A, FGF2, ADCY7, NDUFV1, CLN3, IFNAR2, NCAM1, ANAPC4, UQCRFS1, EPHA5, GHR, SRSF5, CLDN3, ADCY4, CBL, HTR2C, NDUFS1, IFNG, DNM1L, ITGA5, CALML6, TNFRSF10B, MAPKAPK3, CDK6, WNT7A, OR13A1

Column: 12935_2022_2647_MOESM8_ESM.xlsx-Sheet1-Unnamed_116
Genes (29): EPHA7, BAX, CXCL1, IL21, ATF4, OPRL1, IL18RAP, H2BC13, SNRNP70, CLTC, PIK3R2, IKBKG, NDUFB8, ORC4, UQCRC2, CD58, ITGB4, RAB3B, MYH14, HSPA1A, EIF4E1B, GUCY2D, SMURF2, IFNAR1, ERBB4, FGF21, NDUFV2, GSK3B, IMPDH1

Column: 12935_2022_2647_MOESM8_ESM.xlsx-Sheet1-Unnamed_117
Genes (27): PCBP1, CCNB2, NDUFS6, TFRC, BAD, ACTB, IRS1, ACP2, NEGR1, EPHA3, NDUFB6, GIPR, CACNA1A, PDGFRB, VASP, WNT7B, HRAS, UQCRC1, OR5H6, IMPDH2, SHC1, TNFRSF10C, COX7B2, FBP2, CDC23, CXCL9, IL20RB

Column: 12935_2022_2647_MOESM8_ESM.xlsx-Sheet1-Unnamed_118
Genes (28): MAPK1, GAA, PLCB3, H2BC9, CLDN11, OR6F1, HTR2B, EPHA2, ITGB5, CASP3, PSEN1, IL2RA, ZNF274, POLR3H, IL17RA, NDUFB9, SH3GL2, PIP4K2B, IFNAR2, TJP1, CBLB, CACNG2, NDUFS4, LIPE, GRIN1, PPIL1, CDK7, MAPK9

Column: 12935_2022_2647_MOESM8_ESM.xlsx-Sheet1-Unnamed_119
Genes (28): MKNK2, FGF23, SRC, MAD2L2, IL22RA1, NTRK2, MICA, NDUFS5, GH1, SHC4, NDUFB3, EPHA4, POLR2J3, CBL, NDUFB7, H2BC17, GRIN2A, OPRM1, ACP5, MAPK10, WNT8A, OR2M5, WASF2, SMAP1, SDC3, REST, SF3B6, PLCB4

Column: 12935_2022_2647_MOESM8_ESM.xlsx-Sheet1-Unnamed_120
Genes (27): NDUFB1, SEMA4G, CACNG3, WNT8B, PIK3R3, PTEN, GALR2, EIF4E2, CLDN7, PIK3CG, IL20RA, ORC5, POLR1A, BRAF, NDUFV1, NAGA, NEDD4, RAB11FIP2, SRSF4, ADCY5, LIF, UQCRB, ITGB6, OR8D2, WNT3A, ERBB2, NDUFS2

Column: 12935_2022_2647_MOESM8_ESM.xlsx-Sheet1-Unnamed_121
Genes (28): PPP3CB, IRS4, OR4C16, GH2, NAGLU, ERBB3, OPRD1, CXCR5, NCR3, FGFR2, MKNK2, POLR2J3, CLDN4, WNT2, MAP2K2, IL2, MYH7B, DOCK1, SLC9A1, H2BC14, ARAF, TRIM32, SRSF3, NDUFB8, NDUFB4, NDUFB2, HDAC1, POLR3B

Column: 12935_2022_2647_MOESM8_ESM.xlsx-Sheet1-Unnamed_122
Genes (27): IL6R, CD244, COX6A2, MECOM, FGF18, HDAC2, TRIP10, ITPR1, NTRK1, NDUFS6, HCLS1, ITGB7, SNRPD1, CHRNA7, GUCY1B1, CCL27, FZR1, OR4C11, KDR, WNT3, H2BC15, FES, LIFR, DIAPH3, NDUFS3, OPRK1, PTPRM

Column: 12935_2022_2647_MOESM8_ESM.xlsx-Sheet1-Unnamed_123
Genes (26): GUCA1C, PIK3R1, ITGAV, CDK4, NDUFA10, PPP3CB, VAV1, CCNH, NOS3, PIK3R3, TRIP12, KIT, PKLR, IL18R1, NDUFB9, STK4, CREB5, PPP3CA, PPP1R3B, GABRA5, NOS2, THOC2, WAS, NDUFB5, CLDN3, WNT5A

Column: 12935_2022_2647_MOESM8_ESM.xlsx-Sheet1-Unnamed_124
Genes (26): ITGB1, AMOTL1, GABRA6, PARK7, WASF1, BAX, CACNA1D, CCNB3, NDUFS5, PIK3R2, STK3, CRLF2, WNT6, COX6A1, PIK3R3, PREX1, SNRPC, GUCY2C, CDK5, FGFR4, ITPR2, ITGA6, PPP3CA, OR1E1, UBE2F, TNFSF4

Column: 12935_2022_2647_MOESM8_ESM.xlsx-Sheet1-Unnamed_125
Genes (26): ENTPD4, ANAPC13, MAPK8IP1, GRIN2C, GIT2, UQCRH, TNFRSF4, CTNNB1, CALML6, OR1E2, AKT3, PPIE, CNTN2, CLDN14, AVPR2, CYC1, RHOA, NDUFAB1, MAP2K1, CD40LG, IFNK, RGS3, ITGB3, PIK3CA, SOCS4, NDUFS2

Column: 12935_2022_2647_MOESM8_ESM.xlsx-Sheet1-Unnamed_126
Genes (26): PIK3CA, CXCR4, PIKFYVE, FBXO2, CD40, NDUFB4, UQCRFS1, FYN, FGFR2, CD40LG, DNM1, PSEN2, CACNA1E, SRSF2, GPR37, OR1D4, CX3CR1, SPRY2, VAV2, CLDN9, MOS, GABRA3, PIK3CB, PKM, PPP2CB, NTRK3

Column: 12935_2022_2647_MOESM8_ESM.xlsx-Sheet1-Unnamed_127
Genes (25): IL6ST, ITGB4, HERC4, FGFR3, FAS, UQCRC2, NDUFS3, CCL3L3, EPHA6, PPP2CA, GRIN2D, RAP1A, SRSF1, PIK3CB, FZD3, PPP2R2C, GSK3B, GABRA4, OR1D5, GUCY1A1, SPP1, SNRPB, CXCR2, CNTNAP1, SLC6A3

Column: 12935_2022_2647_MOESM8_ESM.xlsx-Sheet1-Unnamed_128
Genes (22): CTNNA3, PDGFRB, CD40, UQCRC1, PSEN1, H2AC13, SPRY1, NDUFB5, CHRM5, WWP2, NTN3, GUK1, KIT, MAPT, PPP2R1A, PIK3CD, OR1A1, LDLRAP1, COL1A1, LRRK2, ITGB5, AVPR1A

Column: 12935_2022_2647_MOESM8_ESM.xlsx-Sheet1-Unnamed_129
Genes (22): EDA, CXCR1, CHP1, GABRA1, RET, UBE2C, SHC2, DOCK1, H3C13, GLG1, RB1, RAP1B, CYC1, EPB41L2, TBL1X, OR5F1, CACNA1B, COL1A2, SIN3A, IL7, GUCY2F, NDUFA9

Column: 12935_2022_2647_MOESM8_ESM.xlsx-Sheet1-Unnamed_130
Genes (22): EPB41L1, CCR5, ITGB6, CXCL14, CDC26, PPP2R1B, COX11, ADK, FASLG, PPP3CB, G6PC1, NDUFB3, NDUFA7, AVPR1B, H2AC18, CCL28, OR5AP2, STAM2, NOS2, CASP3, CDH15, TLN2

Column: 12935_2022_2647_MOESM8_ESM.xlsx-Sheet1-Unnamed_131
Genes (22): CLDN14, GABRA2, NDUFB1, ROCK2, CACNA1C, PIP5K1A, NDUFA8, COX15, FYN, HERC3, PRKCD, GHR, IL1A, EPB41, OR10H4, PPP3CA, FGFR3, ITPA, PRKCZ, SREBF1, H2AC17, PDGFC

Column: 12935_2022_2647_MOESM8_ESM.xlsx-Sheet1-Unnamed_132
Genes (21): UQCR11, PSD3, ITGB7, OR8D1, NLGN4X, DLG4, NKD1, VCL, PIAS2, PIK3CG, IRS1, PARD3, IFNL3, EDAR, NOS1, POLR1C, BIRC6, SNRPD1, CACNA1H, HRH2, HCK

Column: 12935_2022_2647_MOESM8_ESM.xlsx-Sheet1-Unnamed_133
Genes (20): NDUFA6, FZD10, FGFR1, ASAP3, URAD, PIK3CG, IL24, SHC3, CXCL8, H2AC4, ERCC8, MYLK2, IFNL1, CLDN9, CACNA1G, OR4C46, TBPL2, PIP5K1B, VAV3, PTGDR

Column: 12935_2022_2647_MOESM8_ESM.xlsx-Sheet1-Unnamed_134
Genes (19): FGF14, GABBR1, CACNA1F, RAC2, CNTF, HSPA6, PIK3R1, MID1, POLE4, OR4C6, NDUFV3, CACNA1I, FZD5, NDUFB2, SOCS4, VEGFA, IRS4, ITGAV, H2AC6

Column: 12935_2022_2647_MOESM8_ESM.xlsx-Sheet1-Unnamed_135
Genes (18): VEGFC, CNTFR, NKD2, ITGB1, EP300, RRM1, RAB5C, WASL, ADRA1D, PIK3R1, H2AC16, CLCA2, PIK3CA, SH2D1A, FGF17, COX6B2, ATF4, CACNA1S

Column: 12935_2022_2647_MOESM8_ESM.xlsx-Sheet1-Unnamed_136
Genes (17): ITGAX, COX4I2, PIK3R2, TCF7L1, OR4S2, RASGRP2, FGF16, DAB2, TAB1, PIK3CB, POLR3D, ITGB8, TNFSF13B, H2AC14, ITPR1, ADCY4, ADRA1B

Column: 12935_2022_2647_MOESM8_ESM.xlsx-Sheet1-Unnamed_137
Genes (18): CHP1, TNNC1, ADRA1A, OR6B2, RUVBL1, VAV2, NDUFA10, FOS, RRM2, PIM1, MAP2K1, H2BC1, PDGFC, VEGFB, FGF10, CALML6, SMURF2, IL1B

Column: 12935_2022_2647_MOESM8_ESM.xlsx-Sheet1-Unnamed_138
Genes (16): H2AC15, HRAS, VEGFA, SNCA, PXN, IFNL2, ADCY4, OR5D18, PPARD, GHR, ITGB2, TAOK2, NT5C3A, CUL2, NDUFAB1, PLCD4

Column: 12935_2022_2647_MOESM8_ESM.xlsx-Sheet1-Unnamed_139
Genes (15): FGF20, PAK5, RPS6KA6, FSHB, PIK3CD, OR5L1, CCR3, VEGFC, P2RX2, CHMP3, NDUFA9, PDE8B, PPP3CB, MAPT, GRB2

Column: 12935_2022_2647_MOESM8_ESM.xlsx-Sheet1-Unnamed_140
Genes (15): TP53, LIF, ITPKA, FGF11, CCR4, VEGFB, NDUFA7, NDUFB10, OR5D14, CCND1, VPS37A, POLR3GL, LPAR3, PPP3R2, PFN4

Column: 12935_2022_2647_MOESM8_ESM.xlsx-Sheet1-Unnamed_141
Genes (15): GNA12, GHRHR, NT5E, NDUFS8, FGF12, NDUFA8, PDGFA, PPP3CA, EGFR, CCR9, CACNG8, CXCR6, OR8U1, ADORA2A, GH1

Column: 12935_2022_2647_MOESM8_ESM.xlsx-Sheet1-Unnamed_142
Genes (15): GH2, PPP5C, PTAFR, PDGFC, PPP2R5A, DNAH3, WNT10A, BCL2, NDUFC1, OR6C6, IL2RG, ITPKB, NGFR, CCR5, NPR2

Column: 12935_2022_2647_MOESM8_ESM.xlsx-Sheet1-Unnamed_143
Genes (15): PPP3CC, NPR1, PRKCZ, IFNW1, GHSR, VPS37B, IL22RA2, PPP2R5E, VCL, PDGFB, NDUFC2, FGF13, EGFR, UQCR11, OR4B1

Column: 12935_2022_2647_MOESM8_ESM.xlsx-Sheet1-Unnamed_144
Genes (15): IL2RB, ADORA2B, LIFR, WNT4, OR4X2, CCR6, GNA13, CACNG6, PDE10A, PDGFRA, NDUFA6, PPP2R5D, PDGFA, NDUFS1, MLNR

Column: 12935_2022_2647_MOESM8_ESM.xlsx-Sheet1-Unnamed_145
Genes (15): ARHGAP5, PPP3R1, PPP2R5C, CBLB, TSLP, LHB, OR8D4, ITPR1, ACVRL1, CHRM1, NDUFV2, ENTPD6, SMAD3, CCR7, NDUFV3

Column: 12935_2022_2647_MOESM8_ESM.xlsx-Sheet1-Unnamed_146
Genes (15): ETS1, PDGFB, PPP2R5B, FSHR, IL4, CHRM2, CACNG7, COX6B2, BCAR1, ENTPD2, ITPR2, CCR8, CBL, OR4X1, NDUFB6

Column: 12935_2022_2647_MOESM8_ESM.xlsx-Sheet1-Unnamed_147
Genes (15): CCL4L2, NDUFS4, FZD2, CYFIP1, ENTPD5, HTR4, COX4I2, IL4R, PAK1, LHCGR, GNAL, PSD, SMAD4, GRB2, MAP2K4

Column: 12935_2022_2647_MOESM8_ESM.xlsx-Sheet1-Unnamed_148
Genes (15): GPX1, SFRP5, MAPK3, NDUFB7, ACVR2B, CHRM4, SMAD2, OR6C65, ENTPD3, ATF2, NEDD4, GH1, SPHK2, VEGFD, SPRY3

Column: 12935_2022_2647_MOESM8_ESM.xlsx-Sheet1-Unnamed_149
Genes (15): RUNX1, SFRP4, EGF, NDUFV1, CHRM3, PDGFRB, CXCL16, CRK, TBP, IL5, PDGFRA, OR6C68, HTR5A, NUDT5, GH2

Column: 12935_2022_2647_MOESM8_ESM.xlsx-Sheet1-Unnamed_150
Genes (15): CRKL, ADORA3, ACVR2A, AP2S1, HTR6, PARD6G, JMJD7-PLA2G4B, ENTPD1, PIK3CG, NDUFB8, ITGB8, RAC1, OR8B4, CHP1, IKBKG

Column: 12935_2022_2647_MOESM8_ESM.xlsx-Sheet1-Unnamed_151
Genes (14): NDUFS6, OR52E2, SH3KBP1, RDX, HTR7, GRIN3A, HRAS, AP2M1, MAP4K3, ACVR1B, CCND2, PFAS, SOS1, SOCS7

Column: 12935_2022_2647_MOESM8_ESM.xlsx-Sheet1-Unnamed_152
Genes (14): HRH1, NT5C1B, MAPK1, NDUFB9, ARFGAP2, ACVR1, OR52J3, CREB3L2, PXN, PLA2G6, WNT1, IL5RA, CDC42, HTR2A

Column: 12935_2022_2647_MOESM8_ESM.xlsx-Sheet1-Unnamed_153
Genes (13): VEGFD, PLA2G2E, OR5D16, GRIN3B, ACTN2, CYFIP2, PIK3R1, APRT, NDUFS8, IKBKG, RUNX1T1, HTR2C, NDUFS5

Column: 12935_2022_2647_MOESM8_ESM.xlsx-Sheet1-Unnamed_154
Genes (14): CCND3, PRPS1L1, WNT7A, NDUFB10, OR4K1, PLA2G10, TNFRSF13B, NDUFS2, IL6, RAB4A, PAK5, HRAS, MAS1, HTR2B

Column: 12935_2022_2647_MOESM8_ESM.xlsx-Sheet1-Unnamed_155
Genes (14): PPP3CB, ACTN3, PPAT, MAP4K4, GSK3B, EHD4, IL25, CBLB, NDUFC1, P2RX6, PDGFA, PIK3R2, OR4D6, F2

Column: 12935_2022_2647_MOESM8_ESM.xlsx-Sheet1-Unnamed_156
Genes (13): SLC8A2, SOS2, CCR1, NDUFB4, FGF22, WNT7B, NDUFC2, TNFSF15, RPS6KA5, F2R, RAB5A, OR5A1, NME7

Column: 12935_2022_2647_MOESM8_ESM.xlsx-Sheet1-Unnamed_157
Genes (13): PAK3, BRAF, PDGFB, NDUFV2, CBL, NDUFS3, NT5C, EPO, AP2S1, GSK3A, GCGR, AVPR1A, OR5D13

Column: 12935_2022_2647_MOESM8_ESM.xlsx-Sheet1-Unnamed_158
Genes (13): IL9R, PRKCB, EHD2, AVPR1B, XCL2, IKBKB, CRHR2, OR5A2, PPP3CA, WNT8A, NDUFS1, PDGFRA, ALLC

Column: 12935_2022_2647_MOESM8_ESM.xlsx-Sheet1-Unnamed_159
Genes (13): PLA2G4B, POLR1H, TMSB4X, CXCL1, RAF1, APP, WNT8B, HRH2, NDUFS4, ITK, IL2RA, P2RY10, OR2A4

Column: 12935_2022_2647_MOESM8_ESM.xlsx-Sheet1-Unnamed_160
Genes (12): PRKCA, GLRA2, MAP3K11, NDUFB5, BCAR1, EHD3, TNF, NDUFB6, WNT2, CCL1, ADRA1D, OR52K2

Column: 12935_2022_2647_MOESM8_ESM.xlsx-Sheet1-Unnamed_161
Genes (12): CTNNA2, CXCL13, OXTR, PAK1, OR4D11, CACNA2D2, SHC1, AP2M1, ADRA1B, NDUFV1, CXCR5, CDK5

Column: 12935_2022_2647_MOESM8_ESM.xlsx-Sheet1-Unnamed_162
Genes (12): GLRA1, ADRA1A, FGF23, GNG12, IFNA5, SNF8, NDUFB7, OR52M1, CRK, PAK2, IL1A, FAS

Column: 12935_2022_2647_MOESM8_ESM.xlsx-Sheet1-Unnamed_163
Genes (12): GRPR, EZR, CYC1, ROCK2, MYL9, IFNA4, NDUFS6, SRC, PLA2G2F, WNT3, OR2A5, GLP1R

Column: 12935_2022_2647_MOESM8_ESM.xlsx-Sheet1-Unnamed_164
Genes (12): CD38, RHOA, IFNA2, RAP1A, OR8K5, DAXX, CRKL, NDUFB8, CHP1, RASSF5, GLP2R, VPS4B

Column: 12935_2022_2647_MOESM8_ESM.xlsx-Sheet1-Unnamed_165
Genes (12): NDUFS5, CALML6, STAM2, CDC42, TNFRSF6B, PRKCG, OR6B3, CRHR1, PPP3CB, AKT3, PIK3R3, WNT5A

Column: 12935_2022_2647_MOESM8_ESM.xlsx-Sheet1-Unnamed_166
Genes (11): GADD45G, PTAFR, NDUFB9, ACTN2, IFNA1, WNT6, OR51A7, CHMP2A, GPR50, RAP1B, MYL11

Column: 12935_2022_2647_MOESM8_ESM.xlsx-Sheet1-Unnamed_167
Genes (11): P2RX4, TIAM2, PPARG, ACTN3, PPP3CA, FGF20, CXCR2, GIT1, CTNNB1, OR51T1, ERBB2

Column: 12935_2022_2647_MOESM8_ESM.xlsx-Sheet1-Unnamed_168
Genes (11): RAC2, SOS2, CCNA1, PF4, P2RX5, RELB, CACNA1H, NDUFS2, CXCR1, OR51A4, GRK6

Column: 12935_2022_2647_MOESM8_ESM.xlsx-Sheet1-Unnamed_169
Genes (10): CACNA1G, PAK3, RAC3, RABEP1, FGF18, IL9, OR51A2, TP53, MAPKAPK5, P2RX1

Column: 12935_2022_2647_MOESM8_ESM.xlsx-Sheet1-Unnamed_170
Genes (11): NDUFB4, RAF1, OR8A1, VPS45, MAPK12, GLRB, KDR, STK4, CXCL2, CCL28, CACNA1I

Column: 12935_2022_2647_MOESM8_ESM.xlsx-Sheet1-Unnamed_171
Genes (11): STK36, RAB11FIP3, PAK2, OR51L1, RELA, P2RX3, IL7R, CYSLTR2, CXCL3, NDUFS3, MYLK2

Column: 12935_2022_2647_MOESM8_ESM.xlsx-Sheet1-Unnamed_172
Genes (11): FZD10, CLTA, MYL9, LHCGR, GNA12, OR5AS1, PPP1CA, CXCL8, NDUFB5, NPY4R, PF4V1

Column: 12935_2022_2647_MOESM8_ESM.xlsx-Sheet1-Unnamed_173
Genes (11): OR1B1, RHOA, MAPK3, CLTB, FZD5, GRK6, TBXA2R, HSPA8, CYC1, IL12RB1, CCKAR

Column: 12935_2022_2647_MOESM8_ESM.xlsx-Sheet1-Unnamed_174
Genes (10): PTEN, PIK3CA, IL12B, CLTA, ARHGAP35, MYLK3, HSPB1, CLTC, BRS3, OR1J1

Column: 12935_2022_2647_MOESM8_ESM.xlsx-Sheet1-Unnamed_175
Genes (11): OR10G7, CLTB, CHMP4C, RAC1, PTPRR, HRH1, INS, PIK3CB, F2RL1, PIK3R3, IL13

Column: 12935_2022_2647_MOESM8_ESM.xlsx-Sheet1-Unnamed_176
Genes (11): TCF7L1, SOS1, GRK4, OR10G4, TAAR1, CLTC, CHP1, LAMTOR3, MYL11, CXCL9, IL12RB2

Column: 12935_2022_2647_MOESM8_ESM.xlsx-Sheet1-Unnamed_177
Genes (11): RALGDS, OR5M1, RAC2, IL11RA, CCKBR, MAPK1, HDAC1, PIK3CD, CALML6, PARD3, GADD45A

Column: 12935_2022_2647_MOESM8_ESM.xlsx-Sheet1-Unnamed_178
Genes (10): GRK5, OR5M10, NGF, MAPK8, HDAC2, MCHR2, IL12A, PTCH1, NCF1, WASL

Column: 12935_2022_2647_MOESM8_ESM.xlsx-Sheet1-Unnamed_179
Genes (10): CHRM5, ASAP1, F2RL2, EGFR, KDR, OR6M1, TBPL1, MITF, DDIT3, ELMO1

Column: 12935_2022_2647_MOESM8_ESM.xlsx-Sheet1-Unnamed_180
Genes (10): NTSR1, GSK3B, HTT, NTRK1, CTNNA3, SHC2, MAP3K14, TNFRSF1B, OR6X1, RAC3

Column: 12935_2022_2647_MOESM8_ESM.xlsx-Sheet1-Unnamed_181
Genes (9): TAOK1, NMBR, EPN1, FOS, TNR, PPBP, IFNA17, OR8G5, MYLK2

Column: 12935_2022_2647_MOESM8_ESM.xlsx-Sheet1-Unnamed_182
Genes (8): TNFRSF1A, PDGFA, SSH3, GRK4, EGF, OR12D3, LAMA1, TAAR9

Column: 12935_2022_2647_MOESM8_ESM.xlsx-Sheet1-Unnamed_183
Genes (8): LPAR6, PPP1CA, OR5M9, PARD3, FGF22, IFNA21, LAMA3, PIAS3

Column: 12935_2022_2647_MOESM8_ESM.xlsx-Sheet1-Unnamed_184
Genes (8): NKX3-1, MAPK3, TNXB, OR5B17, TNFRSF18, GRK5, P2RY4, PDGFB

Column: 12935_2022_2647_MOESM8_ESM.xlsx-Sheet1-Unnamed_185
Genes (8): ITGA3, P2RY6, LAMA2, NLK, ARHGAP35, IFNA6, OR1L8, PIK3CG

Column: 12935_2022_2647_MOESM8_ESM.xlsx-Sheet1-Unnamed_186
Genes (8): CCR3, INSRR, ITGA6, S1PR1, OR10Q1, PDGFRA, APC2, PIK3R1

Column: 12935_2022_2647_MOESM8_ESM.xlsx-Sheet1-Unnamed_187
Genes (8): ITGA2, ARPC2, TNFRSF12A, P2RY11, ITGA2B, VAV3, PRKACA, OR1N2

Column: 12935_2022_2647_MOESM8_ESM.xlsx-Sheet1-Unnamed_188
Genes (8): SRC, FGF19, PRKACB, OR1N1, LPAR1, IFNA7, LYN, CREBBP

Column: 12935_2022_2647_MOESM8_ESM.xlsx-Sheet1-Unnamed_189
Genes (8): OR8J1, ITGA1, S1PR3, COL4A6, PAK1, PIK3R2, CCR4, RAC1

Column: 12935_2022_2647_MOESM8_ESM.xlsx-Sheet1-Unnamed_190
Genes (7): OR51V1, PRKACG, SOS1, PIK3CA, RXFP2, IFNA8, PDGFRB

Column: 12935_2022_2647_MOESM8_ESM.xlsx-Sheet1-Unnamed_191
Genes (7): OR1S2, MMP2, CCR5, MAPK1, CRK, PIK3CB, EDNRA

Column: 12935_2022_2647_MOESM8_ESM.xlsx-Sheet1-Unnamed_192
Genes (7): BRCA2, PIK3CD, GSN, IFNA10, HTR1D, CDC25B, OR1S1

Column: 12935_2022_2647_MOESM8_ESM.xlsx-Sheet1-Unnamed_193
Genes (7): SHC2, CCR6, P2RY1, OR9Q1, COL4A1, CRKL, EGFR

Column: 12935_2022_2647_MOESM8_ESM.xlsx-Sheet1-Unnamed_194
Genes (7): HTR1B, MAP3K13, EGF, IFNA13, OR8U3, COL6A6, MMP1

Column: 12935_2022_2647_MOESM8_ESM.xlsx-Sheet1-Unnamed_195
Genes (7): MYLK3, PLA2G2D, P2RX7, BRAF, SSH1, OR9Q2, CCR7

Column: 12935_2022_2647_MOESM8_ESM.xlsx-Sheet1-Unnamed_196
Genes (7): CDC42, NCKAP1L, IFNA14, HTR1E, OR8B12, FYN, COL4A2

Column: 12935_2022_2647_MOESM8_ESM.xlsx-Sheet1-Unnamed_197
Genes (7): OR8K3, PIK3CG, RRAS, CCR8, MMP9, CTSG, RASGRP1

Column: 12935_2022_2647_MOESM8_ESM.xlsx-Sheet1-Unnamed_198
Genes (7): OR8K1, PIK3R1, P2RY2, MLH1, ARAF, CACNA2D1, IFNA16

Column: 12935_2022_2647_MOESM8_ESM.xlsx-Sheet1-Unnamed_199
Genes (7): PIK3R2, IL26, CACNB1, COL4A4, OR6T1, HTR1A, GNG12

Column: 12935_2022_2647_MOESM8_ESM.xlsx-Sheet1-Unnamed_200
Genes (6): MRAS, SRF, CXCL16, OR10S1, GZMA, SPI1

Column: 12935_2022_2647_MOESM8_ESM.xlsx-Sheet1-Unnamed_201
Genes (6): IL10, CACNB2, ITGA6, IKBKB, OR1K1, EDNRB

Column: 12935_2022_2647_MOESM8_ESM.xlsx-Sheet1-Unnamed_202
Genes (6): MDM2, DIAPH2, EDA2R, OR4D5, SOS2, CHRM1

Column: 12935_2022_2647_MOESM8_ESM.xlsx-Sheet1-Unnamed_203
Genes (6): CHRNA10, CACNB3, IL10RA, OR2A2, ARNT2, ITGA2

Column: 12935_2022_2647_MOESM8_ESM.xlsx-Sheet1-Unnamed_204
Genes (6): ITGA1, OR8H2, ITGAV, CHRM2, IL10RB, CACNB4

Column: 12935_2022_2647_MOESM8_ESM.xlsx-Sheet1-Unnamed_205
Genes (6): OR8H3, CHUK, EPOR, TIAM2, ITGB1, CHRM4

Column: 12935_2022_2647_MOESM8_ESM.xlsx-Sheet1-Unnamed_206
Genes (6): CHRM3, IL11, AKT3, PIK3CA, OR10G9, CACNG1

Column: 12935_2022_2647_MOESM8_ESM.xlsx-Sheet1-Unnamed_207
Genes (6): IL3RA, PRKCB, LTB4R2, PIK3CB, OR5T1, EGLN2

Column: 12935_2022_2647_MOESM8_ESM.xlsx-Sheet1-Unnamed_208
Genes (6): IL3, DAPK3, OR5T3, PIK3CD, TAAR8, RAF1

Column: 12935_2022_2647_MOESM8_ESM.xlsx-Sheet1-Unnamed_209
Genes (6): EGLN3, CNR2, IL2RG, PRKCA, ARHGEF1, OR5T2

Column: 12935_2022_2647_MOESM8_ESM.xlsx-Sheet1-Unnamed_210
Genes (6): MYLK3, CNR1, TNF, OR56A4, EGFR, DAPK1

Column: 12935_2022_2647_MOESM8_ESM.xlsx-Sheet1-Unnamed_211
Genes (6): PIK3CG, OR5B21, IL2RB, PIAS1, CYSLTR1, PAK2

Column: 12935_2022_2647_MOESM8_ESM.xlsx-Sheet1-Unnamed_212
Genes (6): FGF20, PIK3R1, CALCR, MKNK1, CCR1, OR56A1

Column: 12935_2022_2647_MOESM8_ESM.xlsx-Sheet1-Unnamed_213
Genes (6): OR8H1, RELA, PLA2G3, PIK3R2, GNRHR, XCL2

Column: 12935_2022_2647_MOESM8_ESM.xlsx-Sheet1-Unnamed_214
Genes (5): PRKCG, IFNGR2, APPL1, GABBR2, OR51F1

Column: 12935_2022_2647_MOESM8_ESM.xlsx-Sheet1-Unnamed_215
Genes (5): EGF, TAAR5, PTPN7, OR10G8, FH

Column: 12935_2022_2647_MOESM8_ESM.xlsx-Sheet1-Unnamed_216
Genes (5): VEGFA, LPAR2, CALML6, CCL1, RAPGEF2

Column: 12935_2022_2647_MOESM8_ESM.xlsx-Sheet1-Unnamed_217
Genes (5): HSP90AA1, OR52N1, HSPA1L, VIPR2, TNFRSF10A

Column: 12935_2022_2647_MOESM8_ESM.xlsx-Sheet1-Unnamed_218
Genes (5): CACNA1A, VIPR1, VEGFC, OR5M8, IFNG

Column: 12935_2022_2647_MOESM8_ESM.xlsx-Sheet1-Unnamed_219
Genes (5): IFNGR1, GPR156, VEGFB, HSPA1B, OR5M3

Column: 12935_2022_2647_MOESM8_ESM.xlsx-Sheet1-Unnamed_220
Genes (5): WNT5B, TNFRSF10D, TAAR2, OR5M11, RAC2

Column: 12935_2022_2647_MOESM8_ESM.xlsx-Sheet1-Unnamed_221
Genes (5): OR5K2, IFNB1, GRM4, CCND1, HSPA2

Column: 12935_2022_2647_MOESM8_ESM.xlsx-Sheet1-Unnamed_222
Genes (5): CACNA1D, OR51B4, TRAF4, TNFRSF11A, GRM5

Column: 12935_2022_2647_MOESM8_ESM.xlsx-Sheet1-Unnamed_223
Genes (5): TNFRSF10B, BCL2, GRM2, OR13D1, CACNA1E

Column: 12935_2022_2647_MOESM8_ESM.xlsx-Sheet1-Unnamed_224
Genes (5): RAC3, KISS1R, OR52A5, PDGFA, IFNAR1

Column: 12935_2022_2647_MOESM8_ESM.xlsx-Sheet1-Unnamed_225
Genes (5): CACNA1B, TNFRSF10C, FGF22, GRM3, OR51M1

Column: 12935_2022_2647_MOESM8_ESM.xlsx-Sheet1-Unnamed_226
Genes (5): IFNAR2, GRM8, OR4D9, HSPA1A, PDGFB

Column: 12935_2022_2647_MOESM8_ESM.xlsx-Sheet1-Unnamed_227
Genes (5): PLA2G12B, CHRNG, OR51B6, IL1RAP, BCL2L1

Column: 12935_2022_2647_MOESM8_ESM.xlsx-Sheet1-Unnamed_228
Genes (5): CACNA1C, OR4D10, PDGFRA, IL1B, CHRNE

Column: 12935_2022_2647_MOESM8_ESM.xlsx-Sheet1-Unnamed_229
Genes (5): OR5AN1, DUSP8, GRM6, AMHR2, MSH2

Column: 12935_2022_2647_MOESM8_ESM.xlsx-Sheet1-Unnamed_231
Genes (5): AMH, HRH3, VEGFD, OR51G2, CACNA1S

Column: 12935_2022_2647_MOESM8_ESM.xlsx-Sheet1-Unnamed_232
Genes (5): RALBP1, MAP4K1, IL2RA, OR5AR1, GRM7

Column: 12935_2022_2647_MOESM8_ESM.xlsx-Sheet1-Unnamed_233
Genes (5): OR2AE1, IL20RB, HSP90AB1, GRM1, TNFRSF1A

Column: 12935_2022_2647_MOESM8_ESM.xlsx-Sheet1-Unnamed_234
Genes (5): IL21, CHRNA9, MSH3, OR51E2, DUSP9

Column: 12935_2022_2647_MOESM8_ESM.xlsx-Sheet1-Unnamed_235
Genes (5): F2RL3, OR4F16, TNFSF18, CRK, PPM1A

Column: 12935_2022_2647_MOESM8_ESM.xlsx-Sheet1-Unnamed_236
Genes (5): PPM1B, IL2, CYCS, OR51Q1, CHRNA6

Column: 12935_2022_2647_MOESM8_ESM.xlsx-Sheet1-Unnamed_237
Genes (5): OR51G1, CRKL, MAPK3, CHRNA5, IL20RA

Column: 12935_2022_2647_MOESM8_ESM.xlsx-Sheet1-Unnamed_238
Genes (5): GRIK5, BMPR2, CCNE1, RPS6KA4, OR2Z1

Column: 12935_2022_2647_MOESM8_ESM.xlsx-Sheet1-Unnamed_239
Genes (5): OR51I1, BMPR1A, DCC, CHRNA4, CACNA2D4

Column: 12935_2022_2647_MOESM8_ESM.xlsx-Sheet1-Unnamed_240
Genes (5): HSPA6, CDC42, GRIN1, IL6R, OR51I2

Column: 12935_2022_2647_MOESM8_ESM.xlsx-Sheet1-Unnamed_241
Genes (5): CDH1, BMPR1B, OR52D1, MAPK7, GRIN2A

Column: 12935_2022_2647_MOESM8_ESM.xlsx-Sheet1-Unnamed_242
Genes (5): CRLF2, CHRNA7, FGF19, SOS2, OR52H1

Column: 12935_2022_2647_MOESM8_ESM.xlsx-Sheet1-Unnamed_243
Genes (5): E2F1, IL6ST, RAC1, OR5V1, GRIN2B

Column: 12935_2022_2647_MOESM8_ESM.xlsx-Sheet1-Unnamed_244
Genes (5): OR2B2, SOS1, IFNK, CHUK, CHRNA1

Column: 12935_2022_2647_MOESM8_ESM.xlsx-Sheet1-Unnamed_245
Genes (5): MAPK1, IL7, ZBTB16, CLCA1, GRIN2C

Column: 12935_2022_2647_MOESM8_ESM.xlsx-Sheet1-Unnamed_246
Genes (5): PF4, RAF1, CHRM5, OR1I1, DUSP14

Column: 12935_2022_2647_MOESM8_ESM.xlsx-Sheet1-Unnamed_247
Genes (5): MAP4K2, OR52E4, CXCL2, GRIN2D, PRKCB

Column: 12935_2022_2647_MOESM8_ESM.xlsx-Sheet1-Unnamed_248
Genes (5): CXCL3, CHRNA3, PRKX, PRKCA, MAPK8

Column: 12935_2022_2647_MOESM8_ESM.xlsx-Sheet1-Unnamed_249
Genes (5): EGFR, SLC2A1, OR52N2, CHRNA2, BMP2

Column: 12935_2022_2647_MOESM8_ESM.xlsx-Sheet1-Unnamed_250
Genes (5): NR3C1, CEBPA, MAPKAPK2, PF4V1, OR52E6

Column: 12935_2022_2647_MOESM8_ESM.xlsx-Sheet1-Unnamed_251
Genes (5): EGF, BMP7, FADD, S1PR2, OR52N5

Column: 12935_2022_2647_MOESM8_ESM.xlsx-Sheet1-Unnamed_252
Genes (5): RRAS, LTB4R, IFNL3, OR2J3, RHOA

Column: 12935_2022_2647_MOESM8_ESM.xlsx-Sheet1-Unnamed_253
Genes (5): OR2B3, IFNL1, TAOK3, GRIK4, RAD51

Column: 12935_2022_2647_MOESM8_ESM.xlsx-Sheet1-Unnamed_254
Genes (5): TNFRSF21, P2RY8, GNG12, OR52N4, ELOC

Column: 12935_2022_2647_MOESM8_ESM.xlsx-Sheet1-Unnamed_256
Genes (5): CHRNB2, OR52E8, IL1B, IFNL2, ELOB

Column: 12935_2022_2647_MOESM8_ESM.xlsx-Sheet1-Unnamed_257
Genes (5): CXCL8, CHRNB3, OR9G1, FASLG, MRAS

Column: 12935_2022_2647_MOESM8_ESM.xlsx-Sheet1-Unnamed_258
Genes (5): RAC2, OR13J1, CHRNB4, NTF3, IFNW1

Column: 12935_2022_2647_MOESM8_ESM.xlsx-Sheet1-Unnamed_259
Genes (5): IL1R1, P2RX2, OR8J3, PPBP, DVL3

Column: 12935_2022_2647_MOESM8_ESM.xlsx-Sheet1-Unnamed_260
Genes (5): TSLP, S1PR4, ERBB2, OR5B12, TP53

Column: 12935_2022_2647_MOESM8_ESM.xlsx-Sheet1-Unnamed_261
Genes (5): IL4, FAS, P2RY13, OR56A3, DVL2

Column: 12935_2022_2647_MOESM8_ESM.xlsx-Sheet1-Unnamed_262
Genes (5): NR4A1, IL4R, SCTR, BID, OR56A5

Column: 12935_2022_2647_MOESM8_ESM.xlsx-Sheet1-Unnamed_263
Genes (5): P2RX6, IL5, OR51B2, PLA2G2C, TGFA

Column: 12935_2022_2647_MOESM8_ESM.xlsx-Sheet1-Unnamed_264
Genes (5): FASLG, P2RY14, OR5AK2, RAC3, IL5RA

Column: 12935_2022_2647_MOESM8_ESM.xlsx-Sheet1-Unnamed_265
Genes (5): IL6, RXRB, NPFFR1, NTRK2, OR52L1
